Paper: PMC3751083 (part 2 of 4)
Source: Rummagene, which extracts columns of genes from supplementary tables. Genes are given as human symbols even where the study used another organism, and not in the table's order.

Column: 1471-2164-14-497-S3.xls-gene_cluster_4-Unnamed_2; 1471-2164-14-497-S3.xls-gene_cluster_4-Unnamed_6
Genes (1314): A4GALT, AADAC, ABCA10, ABCA4, ABCA6, ABCB5, ABCB9, ABCC1, ABCC4, ABCD4, ABCG5, ABLIM1, ABTB2, ACACB, ACADM, ACCS, ACOT9, ACOXL, ACSBG1, ACTR1A, ADAM12, ADAM19, ADAMTS12, ADAMTS14, ADAMTS16, ADARB1, ADARB2, ADCY5, ADCY8, ADCYAP1, ADD1, ADGRB3, ADGRF5, AFAP1, AFF1, AFM, AGAP1, AGAP3, AGFG1, AGPAT3, AGPS, AHCTF1, AHR, AK5, AKAP12, AKR1E2, AKT3, ALDH1L2, ALDH3A1, ALK, ALOX5AP, ALPK1, ALPK2, ALPK3, ALX4, AMACR, AMN, AMPD3, AMPH, AMZ1, ANGPT1, ANGPT4, ANK2, ANKH, ANKS1B, ANLN, ANO2, ANO3, ANXA6, AOAH, AOX1, AP3S2, APBA1, APC, APP, AQP2, ARAP1, ARHGAP15, ARHGAP18, ARHGAP22, ARHGAP25, ARHGAP28, ARHGAP8, ARL15, ARMC12, ARMH3, ARNT2, ARSB, ASAH1, ASAP1, ASB10, ASB18, ASGR2, ASIC2, ASTN2, ATAD2, ATG10, ATG101, ATG7, ATL2, ATOH7, ATP11A, ATP12A, ATP13A4, ATP1B4, ATP6V1C1, ATP6V1E1, ATP8A1, ATP8A2, ATP8B4, ATP9A, AVL9, AZIN1, B3GALT5, B4GALNT3, B4GALT6, BAD, BANK1, BARD1, BARHL1, BBOX1, BCAT1, BCL10, BDP1, BGLAP, BIRC5, BIRC7, BLNK, BMP4, BMPR1B, BNC2, BOK, BPGM, BPIFA1, BRINP2, BTBD16, BYSL, C19orf53, C1QL2, C1QTNF3, C2CD2, C7orf33, C8orf34, CA8, CABIN1, CABP7, CACNA1C, CACNA1D, CACNA2D1, CACNA2D3, CACNB2, CACNB3, CACNB4, CACNG2, CADM1, CADM2, CADM3, CALCRL, CALM2, CAMK1D, CAMK2D, CAMTA1, CAND1, CAPZB, CARD14, CARD8, CASP7, CAST, CATSPERB, CATSPERE, CBFA2T3, CBX7, CCBE1, CCDC190, CCDC28A, CCDC33, CCDC6, CCDC77, CCDC93, CCM2, CCN4, CCND3, CCNY, CD1D, CD200R1L, CD27, CD33, CD34, CD53, CD84, CDC25A, CDC25B, CDCA7L, CDCP1, CDH1, CDH10, CDH13, CDH2, CDH23, CDH4, CDIN1, CDK18, CDK2AP1, CDKAL1, CDYL, CEACAM19, CEACAM21, CEACAM7, CELF2, CEMIP, CENPB, CEP112, CEP350, CEP43, CEP72, CEP83, CFAP47, CFAP54, CHAD, CHD1L, CHM, CHN2, CHRM3, CHST11, CHST9, CLDN10, CLDN14, CLEC1B, CLEC2A, CLEC2D, CLIC5, CLMP, CLSTN2, CLU, CNBD1, CNBD2, CNGB1, CNGB3, CNOT6L, CNRIP1, CNTN1, CNTN4, CNTN5, CNTNAP2, CNTNAP5, COG3, COG6, COL14A1, COL18A1, COL22A1, COL4A3, COL4A4, COL5A1, COLEC12, COLQ, COMMD10, COP1, CPAMD8, CPB1, CPNE4, CPNE5, CR1, CREB5, CRIM1, CRTAM, CSF2, CSGALNACT1, CSH2, CSMD1, CSMD2, CSMD3, CSRNP3, CST2, CTAG2, CTDP1, CTNNA2, CTNNA3, CTNND2, CTU1, CUL3, CWC27, CWF19L2, CXCR4, CYFIP1, CYFIP2, CYLD, CYP19A1, CYP1B1, CYP4F11, DAB1, DACH1, DAPK1, DCANP1, DCC, DCLK1, DCP2, DDAH1, DDOST, DDX10, DDX31, DDX4, DEFB119, DEFB121, DENND2B, DENND3, DENND5A, DEPTOR, DEUP1, DGKB, DGKI, DKK2, DKK3, DLC1, DLGAP1, DLGAP2, DLST, DMD, DMP1, DMRTB1, DNAH11, DNAH17, DNAH8, DNAI3, DNAJB8, DNAJC15, DNAJC6, DNM3, DOCK1, DOCK2, DOCK8, DOK5, DOK6, DOP1A, DPF3, DPH3, DPP10, DPP6, DPT, DPYD, DRD1, DROSHA, DSCAM, DSTYK, DTX3L, DUSP10, DYNC1LI1, DYRK1B, EBF3, EBP, ECEL1, ECHDC3, EDDM3B, EDEM2, EDIL3, EFNB2, EIF2B3, EIF4ENIF1, ELAC1, ELF1, ELMO1, ELOVL4, ELOVL6, EMILIN2, EML5, EMX2, ENDOG, ENPEP, ENPP3, ENPP4, ENPP5, ENY2, EPG5, EPHA5, ERBB4, ERC1, ERC2, ERCC4, ERG, ERGIC2, ERI3, ESD, ESRRG, ETV6, EXOC2, EXOC4, EYA2, EYA4, F11, FA2H, FAM107B, FAM167A, FAM171A1, FAM194C, FAR2, FARP1, FARS2, FBLN1, FBLN2, FBN2, FBXL7, FBXO31, FBXO33, FBXO36, FBXW12, FCER1G, FCN2, FECH, FGD5, FGD6, FGF9, FGFR1, FHIT, FHL2, FHOD3, FIG4, FIP1L1, FKBP5, FLI1, FMNL1, FMO2, FMO5, FOCAD, FOXN3, FRAS1, FRMD3, FRMD4A, FRMPD4, FRY, FSTL4, FUT8, FUT9, FXN, FZD5, GAB2, GAB3, GABRB2, GABRG3, GABRR1, GALNT10, GALNT13, GALNT14, GALNT16, GALNT17, GALNT18, GAP43, GAREM1, GARNL3, GBP7, GBX2, GCKR, GCM1, GFPT2, GLDC, GLI3, GLIS3, GLS, GLT1D1, GOLPH3L, GOT1, GPC1, GPC5, GPC6, GPD1L, GPM6A, GPR171, GREB1, GREM2, GRIA2, GRIA3, GRID1, GRID2, GRIK1, GRIK3, GRIN2B, GRM4, GRM7, GRM8, GTF3C2, GUCA1C, GUCY1A1, GUCY1A2, HACD4, HDAC2, HDAC9, HEATR1, HECW2, HELB, HGD, HGF, HHAT, HIP1, HIVEP3, HLA-A, HLA-C, HLA-DPA1, HMBOX1, HMCN1, HMGB3, HMGCLL1, HNF1A, HNMT, HNRNPD, HPCAL1, HS3ST2, HS3ST3B1, HS6ST2, HS6ST3, HSD17B3, HSD17B4, HSD3B1, HTR7, HUNK, HUS1, IDS, IER3IP1, IFI44L, IFNAR2, IFNE, IFRD1, IGF2BP2, IGF2BP3, IGFBP7, IGSF11, IGSF21, IGSF8, IL15RA, IL1RAPL1, IL1RAPL2, IL22RA1, IL31, IL4R, IL6, IL7, ILF3, ILKAP, IMMP2L, INPP4B, INPP5A, INSM2, IPO13, IRF8, ISCA2, ITGA11, ITGA9, ITGB8, ITPR1, IVD, JAZF1, JHY, JPH2, JRK, KALRN, KAT6A, KBTBD12, KCNB1, KCNC2, KCNE1, KCNE4, KCNF1, KCNG4, KCNH1, KCNH5, KCNIP1, KCNIP2, KCNIP4, KCNJ16, KCNJ6, KCNJ8, KCNK2, KCNK7, KCNMA1, KCNMB2, KCNN3, KCNN4, KCNQ1, KCTD1, KCTD7, KIAA1217, KIF13A, KIF13B, KIF16B, KIF6, KIRREL3, KLF12, KLF7, KLHDC4, KLHL23, KLHL31, KLHL6, KLHL7, KLK1, KLK14, KLK2, KLK3, KLRD1, KLRG1, KRABD4, KRT2, KRT25, KRT27, KRT35, KRT71, KRT75, L3MBTL4, LAMA1, LAMA2, LAMB4, LARS2, LDLRAD3, LDOC1, LGALS8, LGALS9, LGMN, LGR5, LIMD1, LIN7A, LINGO2, LIPC, LMO2, LMX1B, LNX1, LONRF2, LONRF3, LOXHD1, LOXL1, LPCAT1, LPP, LPXN, LRBA, LRCH1, LRFN2, LRMDA, LRP1B, LRP8, LRRC7, LRRC8B, LRRC8C, LRRK2, LSG1, LSM5, LTBP2, LUZP2, LXN, LY86, LYRM4, LZTS2, MAB21L3, MACROD2, MAGEA11, MAGI1, MAGI2, MAGI3, MALT1, MAMDC2, MAML2, MAN1A2, MAP1A, MAP3K10, MAP3K13, MAP3K19, MAP3K5, MAPK10, MAPK8, MARCHF4, MARF1, MASP1, MCF2L2, MCOLN2, MCOLN3, MCPH1, MCTP2, MDGA1, MDGA2, MDM2, ME3, MECOM, MEF2A, MEF2D, MEGF10, MEGF11, MEST, METTL27, MFF, MICAL2, MICOS10, MLC1, MLIP, MME, MN1, MOS, MPPED2, MPZL1, MRE11, MREG, MRM1, MROH7, MRPL33, MS4A14, MS4A3, MSI1, MSI2, MTARC1, MTG2, MTMR3, MTPN, MTSS1, MTUS2, MYBPC1, MYH11, MYO16, MYO1D, MYO3B, MYO5A, MYO6, MYOM2, NAALADL2, NAB1, NAT1, NAV3, NBEA, NCEH1, NCKAP1L, NCMAP, NCOR2, NDC80, NDRG2, NDRG4, NDST3, NDUFA12, NDUFB6, NEBL, NECAP2, NECTIN1, NEDD4, NEGR1, NELL1, NENF, NEO1, NEURL1, NEUROG2, NEUROG3, NF1, NFE2L1, NFIB, NFKB1, NFKBIA, NIPAL1, NKAIN3, NKX2-3, NLGN1, NLGN4X, NLRP2, NME8, NMNAT3, NMUR2, NOA1, NOD2, NOS1, NOS1AP, NOX1, NOX3, NPAS2, NPAS3, NPC2, NPEPL1, NPSR1, NR3C1, NR5A2, NRAP, NRCAM, NRG1, NRG3, NRXN3, NSDHL, NSG1, NT5DC1, NTN4, NTNG1, NTRK1, NTRK2, NUAK1, NUCKS1, NUDCD1, NUP205, OAZ2, ODAD2, OMA1, OMG, OPCML, OPN3, OPRK1, OR10P1, OR11A1, OR2B11, OR4D5, OR51M1, OR52K2, OR52N1, OR5B2, OR5B3, OR5H15, OR6F1, OR6K3, OR8G1, OR8G5, OSBPL10, OSGIN1, OVCH1, OXR1, P2RX4, PACC1, PACRG, PADI2, PADI4, PADI6, PAG1, PAK5, PALLD, PALM2AKAP2, PARD3, PARD3B, PARD6G, PARP11, PARVA, PARVB, PATJ, PATZ1, PBX1, PCDH9, PCGF2, PCGF3, PCP4, PCSK2, PDE10A, PDE1A, PDE4B, PDE4D, PDE4DIP, PDE6C, PDE7B, PDIA6, PDSS2, PDZD2, PELI2, PEMT, PFKM, PGC, PGM2, PGM3, PHACTR2, PHEX, PHF14, PIK3C2G, PIK3R5, PIP4K2A, PIR, PKD1L1, PKHD1, PKIB, PKP1, PLA2G4F, PLB1, PLCB1, PLCE1, PLCG2, PLCXD2, PLPP3, PLPPR5, PLXDC1, PLXNB1, PLXNC1, PMP2, PNLIPRP3, PNMA2, PNMA5, PNN, POLR1H, POLR3B, POP1, POSTN, POU5F1, POU6F2, PPARGC1A, PPARGC1B, PPIE, PPP1R14C, PPP2R2B, PPP2R3C, PPP2R5A, PPP2R5C, PPP3CC, PRDM2, PRDM5, PRKCA, PRKCB, PRKCE, PRKCH, PRKG1, PRKN, PRLR, PROC, PROKR2, PRRC2C, PRSS38, PRTFDC1, PRUNE2, PRX, PSCA, PSD2, PSEN2, PSMD12, PSMG1, PSTPIP2, PTGS2, PTN, PTPN1, PTPN2, PTPN22, PTPN3, PTPN4, PTPRD, PTPRE, PTPRG, PTPRJ, PTPRR, PTX3, PXDNL, QSOX1, QTMAN, QTRT1, RAB11FIP4, RAB27A, RAB38, RAB3B, RAB4A, RAB5C, RAB6B, RAB9A, RABEP1, RAC2, RAI14, RAPGEF3, RAPGEF4, RAPGEF6, RARRES1, RASGEF1C, RASGRF2, RASSF2, RASSF6, RBFOX1, RBM11, RBM3, RBMS3, RBPMS, REEP5, RELN, REN, RFTN1, RFWD3, RGL1, RGL4, RGS13, RGS17, RGS20, RGS4, RGS7, RGS9, RIC1, RIC3, RIN2, RNASE3, RNASE9, RNF122, RNF130, RNF152, RNF185, RNF39, ROR1, ROR2, RORA, RORC, RPA3, RPH3AL, RPN1, RPP30, RPS12, RPS6, RPS6KA2, RPTOR, RREB1, RRM1, RRP7A, RSL24D1, RTP4, RTTN, RUNX2, RUVBL2, RWDD4, RYR2, RYR3, S100P, SAMD12, SAMD4A, SAMD7, SAMSN1, SAXO6, SBNO1, SBNO2, SCD5, SCEL, SCFD2, SCG5, SCN2A, SCN5A, SCN7A, SCRG1, SCRN1, SCUBE1, SDC2, SDK1, SDR16C5, SDR42E1, SEC62, SEMA3E, SEMA6A, SEMG2, SENP6, SEPTIN6, SERAC1, SERPINA4, SERPINA9, SERPINB5, SETBP1, SEZ6L, SFI1, SFRP4, SGCD, SGCG, SGIP1, SGO2, SGSH, SH3GL2, SH3TC2, SHANK2, SHC4, SIPA1L1, SKA1, SKAP1, SKIC3, SLC10A2, SLC10A7, SLC12A8, SLC13A5, SLC16A12, SLC16A14, SLC18A2, SLC1A2, SLC20A2, SLC22A23, SLC22A3, SLC22A9, SLC24A3, SLC25A15, SLC25A21, SLC25A52, SLC26A11, SLC26A7, SLC2A1, SLC2A13, SLC2A14, SLC2A2, SLC2A8, SLC32A1, SLC35B3, SLC35F2, SLC35F3, SLC35F5, SLC38A1, SLC39A11, SLC39A12, SLC39A14, SLC41A2, SLC44A2, SLC6A13, SLC6A6, SLC7A14, SLC8A1, SLC9A2, SLC9A3, SLCO1B1, SLCO3A1, SLCO4C1, SLIT2, SLIT3, SLN, SLPI, SMAD6, SMAP2, SMARCAL1, SMG5, SMG6, SMOC1, SMOC2, SMOX, SMR3A, SMYD3, SMYD5, SNAP91, SND1, SNRNP48, SORBS1, SORBS2, SORBS3, SORCS1, SORCS2, SORCS3, SPACA3, SPAG16, SPARC, SPATA16, SPATS2L, SPOCK1, SPOCK3, SPTBN1, SQLE, SRP19, SRP54, SSC4D, SSUH2, ST18, ST3GAL1, ST6GAL1, ST8SIA2, ST8SIA5, ST8SIA6, STAB2, STAC, STAM, STARD13, STARD3NL, STAT3, STK24, STK31, STK39, STMN2, STOML2, STUM, STX6, STX8, SUCLG2, SUCO, SUFU, SULF2, SUMF1, SUSD4, SV2C, SYK, SYN3, SYNE1, SYNE2, SYNJ1, SYNPO2, TACSTD2, TAF4, TAFA2, TAFA4, TAFA5, TBC1D22A, TBL1X, TBL1XR1, TBPL2, TBX19, TCF12, TCP11L2, TDRP, TENT4A, TEP1, TERT, TEX264, TFCP2L1, TFF2, TGFA, TGFBR2, TGFBR3, TGM3, THAP4, THG1L, THRB, TIAM1, TIMM17B, TIMM22, TKT, TLE4, TLL1, TLL2, TLN2, TLR6, TM9SF2, TMA7, TMCC2, TMEM130, TMEM132B, TMEM132D, TMEM135, TMEM184B, TMEM26, TMEM51, TMEM71, TMEM79, TMEM87A, TMOD1, TMPRSS2, TMPRSS6, TMTC1, TNFRSF10B, TNFSF4, TNRC6C, TNS3, TNS4, TOLLIP, TOX, TP53BP1, TPPP, TPST1, TPST2, TRAPPC9, TRDMT1, TREML2, TREX1, TRHR, TRIM2, TRIM22, TRIM31, TRIM5, TRIM9, TRMT9B, TRPC4, TRPC4AP, TRPM3, TRPM6, TRPM7, TRPS1, TSLIG3A, TSPAN18, TST, TTC1, TTC39C, TTK, TTLL2, TTYH3, TUB, TUSC3, TXNRD2, UBA2, UBE2E2, UBP1, UGT1A8, UMODL1, UPF2, UROS, USH2A, USP26, USP9X, UST, UTRN, VAV1, VEGFC, VEPH1, VIT, VSTM2L, VWA8, WDR48, WDR49, WDR5B, WDR75, WWOX, XG, XKR4, XRCC2, XRCC5, XYLT1, YAP1, ZAP70, ZBTB16, ZBTB20, ZDHHC14, ZDHHC19, ZFP69B, ZFP90, ZFPM2, ZMAT4, ZMIZ1, ZMYND15, ZMYND8, ZNF133, ZNF141, ZNF148, ZNF205, ZNF239, ZNF331, ZNF33A, ZNF354C, ZNF365, ZNF383, ZNF385D, ZNF471, ZNF507, ZNF563, ZNF585B, ZNF618, ZNF676, ZNF721, ZNRF1, ZP2

Column: 1471-2164-14-497-S3.xls-gene_cluster_5-Unnamed_2; 1471-2164-14-497-S3.xls-gene_cluster_5-Unnamed_6
Genes (1190): AASDH, ABCC1, ABCC5, ABCG1, ABHD4, ABI1, ABI3BP, ABLIM1, ABTB2, ACOXL, ACSM1, ACSM3, ACTC1, ACTL7A, ACTR1B, ADAM10, ADAM12, ADAM7, ADAM9, ADAMTS12, ADAMTS17, ADAMTS2, ADAMTS6, ADAMTSL3, ADARB1, ADARB2, ADCK1, ADCY3, ADCY7, ADD2, ADGRD1, ADGRG5, ADGRL3, ADGRV1, AFF1, AGA, AGAP1, AGAP3, AGT, AGTR2, AHCTF1, AHI1, AIRE, AKAP6, AKR1E2, ALCAM, ALG6, ALKBH3, AMPD3, AMZ2, ANGPT4, ANK1, ANK3, ANKMY2, ANKRD12, ANKRD60, ANKS1B, ANO2, ANOS1, ANTXR1, ANTXR2, ANXA10, ANXA3, AOX1, AP4S1, APBA2, APOA2, APOBEC1, APOBEC3H, APOL5, APP, AQP1, AQP11, AQP12A, AQP9, ARB2A, ARFGEF2, ARHGAP15, ARHGAP17, ARHGAP24, ARHGAP31, ARHGDIB, ARHGEF12, ARHGEF4, ARL1, ARL15, ARMH4, ARSB, ASAP1, ASAP3, ASCC3, ASIC2, ASIC5, ASTN2, ATF1, ATF3, ATP6V1C1, ATP6V1G3, ATRNL1, ATXN1, AUTS2, AXDND1, BAALC, BACE2, BAZ2B, BCAR3, BCAS1, BCKDHB, BCL2, BCL2L11, BFSP2, BHLHE40, BMP5, BMPR1B, BNC2, BOP1, BORCS5, BPGM, BPIFC, BRD4, BRPF3, BUD13, BYSL, BZW2, C1QL3, C1QTNF6, C1RL, C1orf115, C1orf21, C1orf52, C6orf141, CABP1, CACHD1, CACNA1A, CACNA1C, CACNA2D3, CACNG2, CACNG5, CALCRL, CALN1, CAMK1D, CAMK4, CAMKK2, CAMTA1, CAPN13, CARD11, CARMIL1, CAV2, CBR1, CBY2, CCDC38, CCDC6, CCDC77, CCDC81, CCL23, CCL4, CCN2, CCNA2, CCND3, CCNF, CCNY, CCR2, CCR9, CCRL2, CD109, CD160, CD34, CDCP1, CDH1, CDH11, CDH13, CDH17, CDH18, CDH4, CDH6, CDK14, CDK18, CDK2, CDKN1A, CDS2, CDYL, CDYL2, CEBPE, CELF4, CEP112, CEP15, CEP170, CERK, CERS6, CFAP44, CFH, CFHR1, CGNL1, CHL1, CHST11, CHSY1, CLCA1, CLDN23, CLEC10A, CLEC16A, CLNK, CLRN3, CLSTN2, CLUL1, CLYBL, CMIP, CNBD1, CNGB3, CNIH3, CNKSR3, CNTN3, CNTN4, CNTN5, CNTN6, CNTNAP2, COA4, COL22A1, COL24A1, COL25A1, COL27A1, COL4A1, COL4A2, COL5A3, COLGALT2, COMMD10, CORIN, COX10, CPAP, CPLX1, CPNE2, CPQ, CPVL, CRACR2A, CRB1, CRIM1, CRISPLD1, CRK, CRTAM, CRTC3, CRYBA4, CSE1L, CSMD1, CSMD2, CSMD3, CSRNP2, CTBP1, CTNNA2, CTNNA3, CTNND2, CTPS2, CTRC, CUX1, CWC27, CXCL13, CXCR6, CYBRD1, CYP1B1, CYP4F2, DAB1, DACH2, DAPK1, DCC, DCK, DCLK1, DCLK2, DCTN5, DCUN1D3, DDAH1, DDX10, DDX25, DDX27, DDX43, DEFB116, DEFB132, DENND10, DENND1A, DEXI, DGAT1, DGCR2, DGKB, DGKG, DGKH, DIAPH2, DIAPH3, DIO1, DIP2B, DISC1, DLG1, DLGAP1, DLGAP2, DMD, DNAH11, DNAH2, DNAH9, DNAJC11, DNAJC19, DNM3, DNMT3A, DOCK11, DOCK3, DOCK5, DOCK8, DOCK9, DOP1B, DPP6, DPYD, DPYS, DRC9, DSCAM, DUS4L, DUSP18, DUSP26, E4F1, EAF2, EBF3, EDDM3A, EDIL3, EDN1, EDNRA, EFCAB13, EFHC2, EFNA5, EFNB1, EHMT1, EIF3J, EIF4ENIF1, EIPR1, ELAVL2, ELMO1, ELMOD1, ELOC, ELOVL5, EMSY, ENOX1, ENPP4, ENPP6, EPB41L4A, EPHA5, EPHA7, EPOR, ERBB3, ERC1, ERC2, ERG, ERGIC1, ERI3, ERICH1, ERICH6, ERLIN1, ERO1A, ESRRG, ETV6, ETV7, EVC, EVC2, EXOSC5, EYA1, EYA2, EZR, F13A1, FAAP20, FAM120B, FAM181A, FAM217A, FAM53B, FAM78B, FARS2, FASTKD4, FAT2, FAT4, FBLN1, FCRL1, FCRL2, FCRL4, FCRL5, FERMT1, FEZ1, FEZ2, FGFR1OP2, FGFR2, FHIT, FHOD3, FIRRM, FLI1, FLNB, FLT4, FMNL2, FMO5, FNDC3B, FOXD2, FOXE3, FOXK2, FOXN2, FOXN3, FOXP1, FREM1, FREM2, FRMD4A, FRMPD4, FSIP1, FSTL4, FUNDC1, FYB2, FYCO1, GAB2, GABBR2, GAD2, GAGE1, GALNT15, GALNT17, GALNT18, GALNT2, GAP43, GAS7, GATA5, GATB, GBE1, GBF1, GCA, GCFC2, GCSAML, GDPD5, GFOD1, GFPT2, GFRA1, GIMAP8, GLDC, GLI4, GLIS3, GLRA1, GLRA3, GLRX5, GMDS, GNA14, GNG11, GNGT2, GOLGB1, GOLIM4, GPC5, GPM6A, GPNMB, GPR150, GPR176, GPR19, GPR35, GPR50, GPR83, GRB10, GRIA1, GRID2, GRIK1, GRIK2, GRIK4, GRIN2A, GRM5, GRM6, GRM7, GSK3B, GUCY1B1, HABP2, HACD2, HCRTR2, HDAC11, HDAC4, HDAC9, HECW2, HERPUD2, HFM1, HHAT, HHIP, HHIPL1, HIP1, HK2, HMGA2, HMGCS2, HPCAL1, HPGD, HPSE2, HS3ST4, HS6ST3, HSCB, HSD11B1, HSDL2, HSF2BP, HTR5A, HTR7, HTRA4, IBA57, ICOS, IFI27L1, IGSF11, IL16, IL1RAP, IL1RAPL1, IL20RB, IMMP2L, INKA2, INPP4B, INSR, INTS7, IPCEF1, IRF2, IRF5, ISCA2, ITGA1, ITGA11, ITGA2, ITGA9, ITGB3BP, ITGB8, ITIH5, ITPKB, ITPR1, ITPR2, ITPRIP, JARID2, JHY, KALRN, KAT5, KCNA6, KCNIP1, KCNIP4, KCNJ1, KCNJ16, KCNJ2, KCNK1, KCNK10, KCNK2, KCNMA1, KCNMB2, KCNQ4, KCNQ5, KCTD20, KCTD7, KDM4C, KIAA0930, KIAA1217, KIF6, KIFBP, KIRREL3, KLHL32, KLHL4, KLHL7, KLK13, KPNA5, KREMEN1, KRT7, KRT79, KSR2, L3MBTL1, L3MBTL3, L3MBTL4, LAMA2, LAMC1, LAMC3, LARGE1, LCOR, LCP1, LDB2, LDLRAD3, LDLRAD4, LEPROTL1, LETMD1, LHFPL3, LHFPL6, LIPI, LITAF, LLGL2, LMBR1, LMO2, LMX1A, LONRF2, LPXN, LRAT, LRCH1, LRFN2, LRMDA, LRP1B, LRP2, LRRC28, LRRC52, LRRC8B, LRRC8C, LRRIQ1, LRRN3, LRRN4, LY6E, LY86, LYZL1, MAB21L2, MACROD2, MAD1L1, MAEA, MAGEA12, MAGI2, MAK, MAML1, MAML3, MANF, MAP3K7CL, MAPT, MARCHF1, MARK2, MASP1, MCC, MCF2L2, MCM5, MCTP1, MDGA2, MECOM, MEF2C, MEPE, MEST, MGAT5, MGAT5B, MID1, MLLT1, MLLT10, MMP20, MMP27, MOAP1, MOCOS, MPHOSPH6, MPPED2, MPST, MPZL1, MRE11, MRGPRX2, MRPL19, MRPL42, MS4A4A, MSH4, MSX1, MTARC2, MTCL1, MTHFD1L, MTMR4, MTMR7, MTNAP1, MTSS1, MTUS1, MTUS2, MVB12B, MYBPC1, MYLK, MYO10, MYO16, MYO18B, MYO1C, MYO1G, MYO3B, MYOM1, MYOM2, MYRF, MYT1L, N4BP2, NAAA, NAALADL2, NALCN, NARS2, NAT2, NAV1, NAV2, NAV3, NCALD, NCAM2, NCAPG2, NDUFV2, NEB, NEBL, NEDD4, NEGR1, NELL1, NELL2, NFIB, NKPD1, NLGN1, NLGN4X, NMNAT3, NMUR1, NNMT, NOA1, NOS1AP, NOS2, NOVA2, NPAS3, NPC2, NPLOC4, NPR3, NR3C2, NREP, NRG1, NRG3, NRP1, NRXN1, NT5M, NTRK3, NUAK1, NUDT17, NUDT5, NUP155, NUP205, NUP42, NUP50, NUP93, NXPE2, NXPH1, OBSCN, ODF2L, OMA1, OPCML, OPN4, OR1E1, OR51E2, OR52B4, OR52I1, OR52K1, OR52K2, OR52M1, OR52N4, OR56B1, OR5B21, OR5H15, ORM2, OSBPL11, OSMR, P2RY12, PACRG, PAFAH2, PAK5, PALD1, PALLD, PALM2AKAP2, PAMR1, PARD3, PARD3B, PARM1, PARVA, PAX3, PAX5, PBX3, PCDH15, PCDH19, PCDH9, PCK1, PCNX1, PCSK2, PCSK5, PCSK6, PDC, PDCD11, PDE11A, PDE4B, PDE6C, PDE7B, PDS5A, PDSS1, PDSS2, PDZD2, PEBP1, PEPD, PER3, PGM1, PHC2, PHEX, PHF21A, PHYH, PIK3AP1, PIK3R5, PIR, PITPNC1, PITRM1, PIWIL3, PKD1L1, PKHD1, PLA2G2A, PLA2G6, PLCD3, PLCXD2, PLD1, PLD5, PLEKHA7, PLEKHB1, PLEKHS1, PLIN3, PLK1, PLLP, PLPPR4, PLXDC2, PLXNA4, PNPLA1, POLE4, POLG, POLR1E, POLR2B, POLR2K, POLR3C, POP1, POU2AF2, POU2F1, PPARGC1A, PPAT, PPFIA1, PPFIA4, PPFIBP1, PPFIBP2, PPID, PPIF, PPM1L, PPP1R12B, PPP2R5E, PPWD1, PRCP, PRDM16, PRDX4, PREX2, PRIMA1, PRKAB2, PRKAG2, PRKCE, PRKCZ, PRKG1, PRKN, PROZ, PRRX2, PRUNE1, PRUNE2, PRXL2B, PSD3, PSMD9, PTBP2, PTGS2, PTPN1, PTPN14, PTPN2, PTPN3, PTPRB, PTPRD, PTPRM, PTPRN2, PTPRT, PTPRZ1, PTX3, PUM3, RAB11FIP4, RAB18, RAB5B, RAB6A, RABGEF1, RAD23B, RAD51B, RAD54L, RAD54L2, RAI14, RALGPS2, RAP1A, RAP1GAP2, RAPGEF4, RASA3, RASAL2, RASGEF1C, RASGRF1, RASSF2, RASSF3, RASSF4, RASSF8, RBFOX1, RBMS3, RCAN2, RCHY1, RCOR1, REEP1, RELN, REPS1, RESF1, RFC3, RGS14, RGS21, RGS5, RGS6, RGS7, RHOBTB1, RHOBTB3, RHPN2, RIC3, RIGI, RIMBP2, RIMS1, RIN2, RIT2, RNASE11, RNASE7, RNF115, RNF122, RNF144B, RNF150, RNF17, RNF19A, RNF32, ROBO1, RORA, RORB, RP1L1, RPH3A, RPL27, RPL27A, RPP30, RPS21, RPS6KA2, RPTOR, RRP1B, RSPH4A, RSPRY1, RSU1, RTCB, RTP1, RUNX2, RYR2, RYR3, SAMD12, SAMSN1, SASH1, SAV1, SBF2, SCG2, SCHIP1, SCML4, SCN3B, SCNN1B, SCNN1G, SDK1, SDK2, SEC16B, SEC61A2, SEMA3C, SEMA5A, SEMA6A, SERAC1, SERPINA4, SERPINA9, SERPINE2, SETBP1, SETD4, SFI1, SFRP1, SFSWAP, SGCE, SGCZ, SGO2, SGSM2, SH3GL3, SH3PXD2A, SHROOM3, SIGLEC9, SIL1, SIPA1, SIPA1L3, SIRPA, SIRPB2, SKP2, SLC12A8, SLC13A2, SLC16A7, SLC17A1, SLC1A7, SLC23A2, SLC24A3, SLC25A24, SLC2A9, SLC35D4, SLC35F1, SLC37A1, SLC38A2, SLC39A11, SLC41A2, SLC4A4, SLC4A5, SLC5A11, SLC5A4, SLC6A13, SLC6A5, SLC7A13, SLC8A2, SLC9A9, SLCO3A1, SLIT1, SLIT2, SLIT3, SLX4IP, SMAD6, SMARCAD1, SMCO4, SMG5, SMOC2, SMUG1, SMYD3, SNCAIP, SNTG1, SORCS2, SORCS3, SOS1, SOSTDC1, SOX5, SP4, SPAG1, SPAG16, SPAG8, SPATA4, SPATA46, SPON1, SPPL2C, SPRED1, SPSB4, SPTBN1, SQOR, SRXN1, ST18, ST6GALNAC3, ST8SIA1, STARD3NL, STC2, STEAP3, STK38, STK39, STOML2, STRN3, STYK1, SUCO, SULF2, SUN3, SUOX, SUPT3H, SUPV3L1, SV2B, SVIL, SYK, SYNE2, SYNJ2, SYNPO2, SYT9, TACR2, TAFA2, TAFA4, TAFA5, TBC1D2, TBC1D31, TBX15, TCERG1L, TCF12, TCF4, TDRP, TEAD1, TENM1, TFB2M, TG, THAP6, THRB, THSD4, THUMPD1, TJP2, TLE6, TLN1, TLR2, TMEM132B, TMEM132D, TMEM132E, TMEM14A, TMEM184B, TMEM237, TMEM38A, TMEM40, TMEM63C, TMEM70, TMPRSS11A, TMPRSS11D, TMPRSS2, TMTC1, TNC, TNFAIP3, TNFAIP6, TNFSF11, TNRC6A, TNS3, TOX2, TP53I11, TPBG, TRAPPC9, TRDMT1, TRHDE, TRHR, TRIB2, TRIM21, TRIM71, TRIOBP, TRMT1L, TRPA1, TRPC4, TRPC7, TRPM1, TRPV1, TSC22D1, TSHR, TSHZ2, TSPAN33, TSPAN9, TSPOAP1, TTC12, TTC13, TTC29, TTC5, TTPA, TUB, TUBB6, TULP4, TXLNB, TXNDC5, TXNDC8, TXNRD2, UBASH3B, UBE2M, UBE4B, UBOX5, UGT2A1, UGT2B11, UGT2B4, UGT3A1, UHRF2, UNC5C, UNC79, USF1, USH1C, USH2A, USP1, USP12, USP34, UTP20, UTS2, UVSSA, VAMP3, VAPB, VAV2, VCAN, VEGFC, VEPH1, VKORC1L1, VPS26A, VSIG8, VSX2, VTCN1, WDR1, WDR33, WDR72, WNK1, WNK2, WWC1, WWOX, XG, XKR4, XPO6, XPO7, YEATS2, YWHAB, ZBTB48, ZDHHC14, ZDHHC21, ZFP3, ZFPM2, ZMYND11, ZNF117, ZNF205, ZNF260, ZNF331, ZNF385B, ZNF385D, ZNF414, ZNF420, ZNF423, ZNF483, ZNF496, ZNF550, ZNF610, ZNF676, ZNF682, ZNF8, ZNFX1, ZNHIT6, ZP4, ZPLD1, ZSCAN10, ZSCAN4

Column: 1471-2164-14-497-S3.xls-gene_cluster_6-Unnamed_2; 1471-2164-14-497-S3.xls-gene_cluster_6-Unnamed_6
Genes (1044): AARS2, ABCA13, ABCC10, ABLIM2, ABLIM3, ABTB3, ACADL, ACOX3, ACSL6, ACSM1, ACTN2, ACTN3, ACVR2A, ADAM12, ADAM20, ADAM28, ADAMTS12, ADAMTS15, ADAMTS17, ADAMTS18, ADAMTS9, ADAMTSL1, ADAMTSL3, ADARB1, ADCK1, ADGRF3, ADGRG7, ADGRV1, ADPRM, ADRB2, AGBL3, AIF1L, AKAP1, AKAP12, AKAP13, AKR1B1, AKR1B10, AKR7A2, AKTIP, ANGPT2, ANK3, ANKRD11, ANKS1B, ANO1, ANO2, ANXA5, APBA1, APBB2, APCDD1, APEH, APOBEC3A, APP, ARCN1, ARHGAP24, ARHGAP26, ARHGAP31, ARHGDIB, ARHGEF10, ARHGEF10L, ARHGEF3, ARID5A, ARL15, ARMC1, ARRB1, ARSB, ASCC3, ASIC2, ASS1, ASTN2, ATF6, ATG16L1, ATOH1, ATP10A, ATP10D, ATP11A, ATP6V1E2, ATP8B1, ATP8B4, ATRNL1, ATXN10, AUTS2, B2M, B3GALNT1, B3GALT5, B3GAT2, B4GALT1, BABAM2, BACE2, BAZ1A, BAZ2B, BCAS1, BCKDHB, BCL11A, BCL9, BDKRB1, BEST3, BHLHE40, BMP4, BNC2, BOC, C11orf58, C1QTNF2, C20orf144, C3orf38, C5, C5orf15, C7, C8orf34, CA10, CABP5, CACNA1C, CACNA1D, CACNA1S, CACNA2D1, CACNA2D3, CACNB2, CADM2, CADPS, CALCR, CALD1, CAMK1D, CAMK2G, CAMTA1, CAPN2, CAPN5, CARD11, CBFA2T2, CCDC110, CCDC170, CCDC25, CCDC57, CCDC6, CCL24, CCN4, CCN5, CD109, CD1D, CD300C, CD300LB, CD302, CD53, CD59, CD6, CD96, CDC37L1, CDC40, CDC42BPA, CDCA7L, CDH10, CDH13, CDH4, CDK12, CDK17, CDK5RAP2, CDKN1C, CEACAM4, CENPC, CEP192, CEP43, CEP63, CEP83, CFAP161, CFAP46, CGGBP1, CHCHD1, CHD7, CHML, CHRM2, CHRM3, CHRNB1, CHST11, CIMAP3, CIROZ, CIT, CLCA1, CLDN10, CLEC10A, CLEC4A, CLEC4C, CLMN, CLMP, CLNK, CLSTN2, CLTA, CMIP, CMTM7, CNGB3, CNNM1, CNOT6L, CNOT7, CNOT9, CNP, CNRIP1, CNTN2, CNTN4, CNTN5, CNTNAP2, CNTNAP5, COL24A1, COL25A1, COL4A1, COL4A3, COL5A1, COL5A2, COL6A3, COL9A1, COL9A3, COX4I1, CPA1, CPA6, CPE, CPNE4, CPNE8, CPQ, CPVL, CREG1, CRIPT, CRISPLD1, CRYBA1, CRYBB3, CSF2RB, CSGALNACT1, CSMD1, CSMD2, CSNK1G3, CTBP2, CTH, CTNNA2, CTNNA3, CTNND2, CTPS2, CTSF, CUX2, CXCL1, CYFIP2, CYP11A1, CYP27A1, CYP2E1, CYP2S1, CYRIA, DAAM1, DAB1, DAPK1, DCAF11, DCC, DCDC1, DCT, DDOST, DDX18, DDX55, DENND2B, DEPTOR, DEUP1, DGKB, DHTKD1, DHX37, DICER1, DIP2C, DIPK2B, DKK3, DLC1, DLEC1, DLG1, DLG2, DLGAP1, DLGAP2, DMBX1, DNAH17, DNAH5, DNAH8, DNAH9, DNAI3, DNAJC6, DNAL4, DNASE2B, DNM3, DNMBP, DOCK1, DOCK4, DOK6, DPH5, DPP3, DPP6, DPYD, DSCAM, DSCAML1, DSE, DYM, EDA, EDNRB, EFEMP1, EFNA5, EGR3, EIF3F, ELK3, ELMO1, ELP3, ELP4, EMC8, EMID1, EMSY, EPAS1, EPHA4, EPHB1, EPRS1, ERBB4, ERC2, ERG, ERICH6, ESCO2, ESD, ESRRG, ETFA, EVC, EXOC3, EXOSC3, EXPH5, FAM110B, FAM135B, FAM241B, FAM50B, FAM53B, FANCL, FARP2, FARS2, FAS, FASN, FBXL17, FBXL20, FBXL7, FBXO7, FCHO1, FER1L6, FERMT2, FETUB, FGD3, FGF14, FGF20, FGF5, FGFBP1, FHIT, FHOD3, FIG4, FLOT1, FMN2, FMNL2, FNBP1, FNDC7, FOCAD, FOXJ3, FOXP1, FRAS1, FRMD3, FRMD4A, FRMPD4, FRY, FSD2, FUT9, GABRA6, GABRB3, GAK, GALNT18, GALNT2, GAP43, GARIN1B, GATAD2A, GBF1, GDAP1, GFRA1, GFRA2, GFRAL, GJD2, GLI3, GLIPR2, GLIS1, GLIS3, GLO1, GLP1R, GLRX5, GLT1D1, GMDS, GNAO1, GNB1L, GNG5, GNS, GOLGA3, GOT1, GPATCH1, GPBP1, GPC1, GPC5, GPC6, GPM6B, GPR135, GREB1, GREM2, GRHL1, GRHL2, GRIA3, GRIA4, GRID1, GRIK1, GRIN2B, GRIN3A, GRM1, GRM7, GRM8, GRP, GRWD1, GTF2IRD1, GTF3C1, GYG2, H6PD, HACE1, HACL2, HAL, HAPLN3, HDAC4, HDAC9, HELZ, HERC6, HHAT, HIRA, HLA-E, HLCS, HMGCS2, HNF4A, HPCAL4, HPS5, HPSE2, HS3ST4, HS6ST3, HSBP1, HSPBAP1, HUNK, IARS2, ICAM3, IFI27L2, IFNGR2, IFT46, IFT80, IFT88, IL10RB, IL16, IL22RA2, IL5RA, IL6, IL7, IMMT, IMPACT, INMT, IPO11, IRAK3, IRX6, ISX, ITGA1, ITGA8, ITGA9, ITGB6, ITGB8, ITPK1, ITPR2, ITSN1, IWS1, JARID2, JAZF1, KALRN, KAT6A, KCNAB1, KCNB2, KCND3, KCNE5, KCNIP1, KCNIP4, KCNJ3, KCNK15, KCNK18, KCNMA1, KCNMB2, KCNQ1, KCNQ5, KDM4C, KIAA0408, KIAA1958, KIF21A, KIF6, KIFC3, KLHL14, KLHL23, KRABD5, KRT71, KRT82, KRT84, L3HYPDH, LAMA1, LAMA2, LAMC3, LAPTM4B, LARGE1, LCP2, LDB2, LDLRAD4, LEPR, LHX2, LIFR, LIG1, LNPK, LPCAT1, LPIN1, LPP, LRCH1, LRFN2, LRRC4C, LRRC8C, LRRC8D, LRRC8E, LRRN2, LTBP1, LUZP2, LY75, LZTS2, MACROD2, MAGI2, MAK16, MALT1, MAOA, MAPKBP1, MARCO, MARK2, MATN3, MB21D2, MCC, MCHR2, MCOLN2, MCOLN3, MCPH1, MCTP1, MED30, MED6, MEIS1, MEIS2, MEOX2, MEST, MET, MFAP3, MGAM, MGAT4C, MGMT, MICAL2, MICOS10, MMP8, MN1, MPHOSPH6, MPP4, MPRIP, MRAP, MREG, MRO, MRPL35, MSI2, MTCL1, MTCL3, MTERF4, MTMR7, MTUS2, MUC16, MX2, MYH13, MYO10, MYO3B, MYO7A, MYOCD, NAALADL2, NALCN, NAV1, NAV2, NCALD, NCAPD3, NCAPG2, NCEH1, NCK2, NCMAP, NCOA2, NCOA7, NDFIP1, NDP, NDRG1, NDUFV3, NEDD4, NEFL, NEGR1, NELL1, NFATC2, NFIB, NIBAN3, NISCH, NKAIN3, NKD1, NKIRAS2, NLGN1, NLRC5, NLRP5, NOS1, NPAS3, NPFFR2, NPTXR, NR3C2, NR4A3, NRCAM, NREP, NRXN1, NRXN3, NSDHL, NSUN6, NT5C2, NT5DC1, NTAN1, NTN1, NUDT2, NUFIP2, NUMBL, NUS1, NXNL2, OBSCN, OGDH, OLFML1, OPCML, OR1C1, OR2T8, OR3A2, OR51G1, OR5M8, OR5T3, OR8U3, OSBPL1A, OSBPL3, OSBPL6, OTOF, OTULIN, OTULINL, PACRG, PADI6, PAK2, PAK5, PALLD, PANX1, PAPOLG, PAPPA, PAPSS1, PAPSS2, PARD3B, PARP1, PARP14, PASK, PAX8, PAXIP1, PBK, PCBP1, PCCA, PCDH15, PCDH7, PCK2, PCNX2, PCSK5, PDE1A, PDE4B, PDE4C, PDE4D, PDSS1, PDZD2, PGLYRP4, PHACTR1, PHF2, PHF20L1, PHF21A, PICALM, PIEZO2, PIGQ, PIK3C2G, PIR, PITPNC1, PKD1L1, PKHD1, PKIB, PKNOX1, PKNOX2, PLA2G4C, PLAGL1, PLCB1, PLCD4, PLCE1, PLCXD2, PLG, PLPPR4, PLXDC2, PLXNA2, PMFBP1, PNISR, PNMA2, PNPLA1, POFUT3, POLR1A, POLR1D, POLR2A, POMGNT2, PON1, POU2F3, POU6F2, PPARGC1A, PPARGC1B, PPM1A, PPP1R17, PRDM10, PRDX4, PREP, PREX2, PRICKLE1, PRKCA, PRKCB, PRKCE, PRKCQ, PRKN, PRMT6, PRRC2C, PSAP, PSD3, PSMC6, PSME4, PSMF1, PTBP3, PTER, PTGER3, PTGR1, PTGR3, PTK2, PTPN14, PTPRD, PTPRG, PTPRM, PTPRO, PTPRR, PUM2, QSOX1, QTGAL, RAB3GAP2, RAB6B, RABIF, RAD51B, RAE1, RAP1GAP2, RARB, RARRES1, RASGRF2, RASSF1, RASSF4, RASSF8, RASSF9, RBBP7, RBFA, RBFOX1, RBM14, RBMS1, RBMS3, RFX2, RFX3, RFX4, RGL1, RGS2, RGS7, RHOU, RNF144A, RNF175, RNF19A, RNF217, RNF32, ROBO1, ROBO2, ROR1, RPA3, RPRD1B, RPS6KA2, RPTOR, RRP1, RSF1, RSPO2, RSPO3, RSRC1, RSU1, RTN1, RTN4, RUNX2, RWDD3, RYBP, RYR2, RYR3, SAMD12, SAMD3, SAMSN1, SATB1, SBK1, SCARA3, SCARA5, SCEL, SCIN, SCMH1, SCN1A, SCN3B, SCN9A, SCP2D1, SCUBE1, SDC1, SDC2, SDK1, SEH1L, SEMA3C, SEMA4G, SEMA5B, SERAC1, SERPINB9, SERPINE2, SERPINI1, SETBP1, SETX, SEZ6L, SF3B5, SFMBT2, SGCZ, SGK1, SH2D4A, SH3GL2, SHROOM3, SIDT2, SIRAL2, SKAP1, SLC14A1, SLC15A3, SLC16A2, SLC18A1, SLC18A3, SLC1A2, SLC22A2, SLC22A3, SLC24A2, SLC24A3, SLC24A4, SLC25A21, SLC2A13, SLC2A4RG, SLC30A10, SLC30A7, SLC35F3, SLC39A11, SLC49A4, SLC4A4, SLC7A14, SLC8A1, SLC9A4, SLC9C2, SLCO2A1, SLCO3A1, SLCO5A1, SLF2, SLIT3, SMAD7, SMC1B, SMCO4, SMG6, SMYD3, SNCAIP, SNTB1, SNX13, SOCS7, SORBS2, SORCS3, SORL1, SOX11, SOX13, SOX5, SOX6, SP100, SPAG16, SPG7, SPIRE1, SPOCK1, SRGAP1, SSBP3, SSTR2, ST3GAL1, ST3GAL6, ST6GALNAC3, ST6GALNAC5, STAB2, STARD3NL, STARD5, STC1, STK33, STK36, STK39, STXBP3, SULF1, SULF2, SUN1, SUPT3H, SUSD4, SV2C, SVIL, SYMPK, SYN2, SYN3, SYNE1, SYNE2, SYNPO2L, SYNPR, SYT14, TAB2, TACC2, TACR1, TAFA2, TAP1, TBC1D15, TBC1D22A, TCERG1L, TCF4, TCP11L2, TDRP, TECRL, TEDDM1, TERF1, TESMIN, TFAP4, TGFBR2, TGM4, THAP12, THRB, TIAM1, TIMMDC1, TLCD4, TMC2, TMCC1, TMEM131L, TMEM132A, TMEM132B, TMEM183A, TMEM255B, TMEM266, TMEM31, TMF1, TNIK, TNS3, TOX, TOX2, TP53I11, TP63, TPK1, TRAPPC9, TRDN, TRIM14, TRIM22, TRMT10A, TRPA1, TRPS1, TRPV3, TRPV4, TSGA13, TSPAN18, TSPAN9, TTLL2, TTLL4, TTLL5, TTLL7, TUBB, TXLNG, TXNDC5, TXNRD2, U2AF1, UBAC2, UBASH3B, UBE2D1, UCN3, UFC1, UGDH, UGT2B7, UMODL1, UPP2, USH2A, USP10, USP37, UST, UTS2B, UVSSA, VCL, VEGFA, VEPH1, VIL1, VIP, VPS13A, VTI1A, WASF1, WDR35, WDR36, WDR4, WDR75, WIPI2, WNK2, WNT11, WWC1, WWC2, WWOX, XRCC2, XXYLT1, XYLT1, YTHDC2, ZBTB14, ZBTB16, ZDHHC14, ZDHHC3, ZFP30, ZIC1, ZIC2, ZMAT4, ZMYND8, ZNF135, ZNF142, ZNF222, ZNF250, ZNF274, ZNF365, ZNF366, ZNF383, ZNF385B, ZNF385D, ZNF420, ZNF423, ZNF483, ZNF528, ZNF529, ZNF536, ZNF541, ZNF544, ZNF548, ZNF568, ZNF607, ZNF654, ZNF91
